Paper: PMC11915625
Gene lists read by software from the paper's tables and supplementary files (Rummagene). Names were converted to human gene symbols, whatever the organism studied; row order is not kept.

Column: JCMM-29-e70492-s004.xlsx-Targets_of_Norwogonin-DPEP1
Genes (27): MAPK14 DPP10 GSK3B CCNA2 AR PIK3CG PDE3B CDK20 PDE3A XDH PTGS2 PTGS1 GRK6 CDK1 NOS2 ESR1 DPP4 ESR2 PPARG ALOX12 PIM1 NTRK2 KDM4E ALOX15 IKBKB CHEK1 CDK2

Column: JCMM-29-e70492-s006.xlsx-Targets_of_RA-IL1B
Genes (1146): GSTP1 PLCG2 CXCL10 PSIP1 CD63 ABCC4 SLC16A3 NFKBIB GDPD5 CYBB IFI44 GPT HLA-DRA SLC7A4 POU2F1 MSI1 PYCARD PTGES CHI3L1 DKK3 AURKA CYP19A1 EGLN1 RGCC CCT3 GPX1 STAT4 PRKCA PTHLH SELE HSPB1 F3 HSPA8 FCER2 XBP1 JUND IFNG MUC2 RB1 CA2 SDC1 RARB IMPACT CIRBP TGFBI ALB SPP1 HSPB8 HIPK2 SELENOS AHSG TNFAIP2 MANF DNAJA2 FSTL1 ERCC2 AREG JAZF1 IER3 MIF MMP14 IL11 ERBB3 HLA-DPA1 CCR1 DST CD86 C4B SERPINE1 GZMA PAX5 CSF2RA NR4A2 NME1 KNG1 NCF4 TPO TRPC1 RAC1 SMOX NCF1 ADRB2 FKBP5 GCHFR KYNU CD55 TIMP3 HSP90B1 IFNB1 LSP1 SEMA4D GADD45A VEGFD CCN2 PGK1 HSP90AA1 HEXB CXCL9 TNFRSF10B PSMD7 CDK6 MALT1 TLR9 ASRGL1 PPM1D LIG4 UGT1A8 TRIM26 ACTN1 EDN1 CDK2 G3BP1 ATF6B XRCC1 PRELP PTGS1 TPPP CDKN2A NRM MMP7 IFI35 S100A9 ACTB IL2RA LIFR TYK2 TBX21 KDM6A KMT2A JAG1 DDIT4 LAMA3 TLE3 CD40LG CD28 SLC3A2 IRAK2 TF BCL2L1 TFPI2 CSF1R SHCBP1 ITGB2 WNT5A TNIP1 ANGPTL4 NEBL GCH1 F2R EDNRA HRAS PSMB8 UBASH3B PLTP OS9 PML MAST3 OSM WDR27 FOXO4 SUMO1 LGALS3BP AIMP1 PIR MAPT RIPOR2 CD14 IGFBP5 TXNIP G0S2 FCGR2B MTR SSB TCF7L2 WDR11 KLF4 GCK PLAU ERBB2 S100A12 PRKCB AFP SERPINH1 XIAP NEDD9 MAP1LC3A MAPK10 B4GALT7 TGFBR1 SRC EPO BRD3 CCL11 TNFRSF11B POMC CXCL12 ANXA6 CDK5R1 CDK5RAP2 CCN4 VEGFA ARHGAP24 HIF1A PSMB6 WNT10B MX1 DMD SEMA3C ST6GAL1 YWHAZ IGFBP4 ATG5 S100B MBNL1 SCG2 NFAT5 STAT5B CYP1A1 UHRF1 TNFRSF12A LPAR2 ALOX15 LRG1 HMGA2 ITPR3 CD93 TLR1 CCL20 C5 A2M S1PR1 DHFR LTB AIMP2 NPPB TGFB1 WARS1 HPSE ESR1 ACTA2 TNFAIP3 ITGAL PLA2G4A DNAJB4 NFYA TAC1 ITGAX SOD2 SELP VTN FGF2 IL2 STAT3 APOB MET BACH2 INS NOX4 IL17A CLU RCAN1 TPI1 ACACA REL CP CASP7 MAPK14 IRAK1 PDPK1 CCNB1 PER2 SMAD7 LTA COL12A1 CYP17A1 TMEM158 ZBTB7A ANG MBD2 HFE TNF HMGB1 S100A4 FASLG MAP1LC3B CXCL11 CAV1 TSC22D3 EFEMP1 GEM RAB40B ADA ADAM10 ARRB1 PLG CREB1 MSH2 IGF2 PTMA TRAF6 PTPRU RRAS CCR2 MAP3K5 MECOM HGF ANXA4 RTKN2 CD68 LRP6 DHODH IL2RG PDPN FAT1 PPM1A SOAT1 GRB2 ANXA2 CD69 PPP1R11 IL16 CTNNB1 IGF1R DCC BMP4 CHST3 FPR1 NFATC1 CTSB CCN1 ZDHHC2 LGALS1 FGF7 GDF15 PPP1R1A RAB8A REN PTGER2 HARS2 MMP2 STAT6 BIRC3 SOX4 ADIPOR2 MSH3 BAX HP ELMO1 SPARC ANGPT2 NFKB1 F2 DAXX NR2F1 CD74 CALM1 ENO1 MMP9 S100A8 UGT1A1 FABP5 TRPM3 DNER CEBPD IGF1 SAT1 THY1 BCL2A1 JUNB IL33 GPSM3 RASGRP2 ID1 LRP2 NEU1 IL12B FST VWF APOE GART IL7 IKBKB TNFRSF14 CD163 HDAC9 NR1I2 RELA TYROBP BGLAP BCR TIMELESS CRP PRDX5 IGFBP7 GSK3B LAT ACAN OGG1 SFRP1 MMP12 FGFR1 VDR HDAC6 IFNGR1 SLC22A1 EDNRB ABCG2 CASP10 MAP2K4 PLAT HK2 TNFRSF1B REV3L KANK4 ANPEP P4HB LBP IL1A ITIH4 TIMP1 CAVIN2 TNNI3 ALOX5AP IRF4 DHCR7 HDAC4 GAPDH GSN ACKR3 TAT PDK1 CCNG2 CASP3 GCLC SIAE DDAH2 IL1R1 MAPK13 SH3BP4 PRTN3 CDC42 SLC28A2 DDX39A MT-CO1 CTSL CLDN1 MYCN IDO1 GAS6 CXCL2 SEMA3A ENPP2 PTEN CCND1 ZFP36 IRF3 ICAM1 CTH MYD88 FOSB PHF19 IL24 UCP2 CDK4 BCL2 IL13 ACP5 DBP SERPINA3 CYP1A2 PRL MYC NLRC5 F2RL1 ACOXL SRP54 GFRA1 PDLIM7 RAPH1 IL23A LYZ MAP2K1 CCR3 NCOA3 HCLS1 CCL26 PDE4A CD9 CDKN1A LGALS8 HLA-DMA FADS1 CCL19 PIK3CG DNASE2 NT5E CD2 TNC CREBRF ELN H4C8 SLC7A5 PLA2G2A HSPA5 HAVCR2 VEGFC RMDN2 UGT1A7 CYCS HLA-G PCNA NFKBIA APLN DDR1 SH2B3 SQSTM1 NCAM1 CSF1 CALR CD83 HLA-B LTBR TET1 COL11A2 ACE KITLG HDAC1 UGT1A6 SH3PXD2A FGB NFKBIE CXCL1 WNK1 COL1A2 MKI67 CD70 PRDM16 PGF HSPD1 CSF2 TCF19 ZFP42 BECN1 IL15 IL21 CD38 TSPAN5 NUCB2 MICB CALM2 TICAM2 IL10RB CR2 ADAM17 RORA MYO9B LBR FPR2 RDX PIK3R3 CCR7 ICOSLG PNPLA2 SOD1 FOSL1 ADI1 BDKRB2 ITGA4 CAPG CX3CL1 TNFRSF1A TREM1 LEP GPI CASP8 CD34 BCHE ETS1 KLF6 NTN1 CDK1 GCFC2 ILF3 JAK1 CXCR2 ITGA2 SDC2 APP PARP1 METTL3 MRPL17 S1PR2 SPHK1 PLD1 PCBP1 RARA CDA ARHGEF7 RORC SERPINF2 AHNAK MYBBP1A HLA-DRB1 SAMD9 EIF2AK2 CD22 CD36 ATF3 EFNB1 MMP10 ISYNA1 KRT5 ANGPT1 RUNX2 GLCCI1 PTX3 HSPA14 NR4A3 SERPINA1 S100A1 PTCH1 CD79A PTGS2 PDCD5 SESN2 AZGP1 ELF3 DUSP8 GSTM1 GREM1 FHL1 BBC3 CXCL3 AHR TNFSF14 TNFRSF11A NR4A1 IL1R2 CENPE GRIA1 LOX PRKN TEK CD44 SP1 IFIT1 C3 SYNGAP1 TAP2 NQO1 DNMT1 NOS3 GRK5 MUC1 IRS1 PON1 CSF3R TMPO NOD1 DNMT3B PGM1 EPAS1 APC GARS1 IL4 COL1A1 RECK TNFSF15 NPPA CYP26A1 COL2A1 COX5A MTOR ABCC5 RIPK1 THBS1 SERPINF1 TLR4 EGR1 ITGA1 OSMR CCL3 IGFBP6 SPRY1 HLA-DMB SCD CD59 TGIF1 CDKN2D HOOK1 EGFR ADAMTS4 CCN5 INPP5D PIK3CB MT-CO2 SIK1 CCL7 TRAF3IP2 ITGA5 MMP16 E2F2 PDGFRA FLT1 SFRP2 PIK3R2 SLC5A5 BIRC2 SERPINB2 CD27 COG2 DPEP1 CD80 TLR2 AMD1 ISG15 PPP1R15A ATM SOCS3 TGFB3 ENPP1 RAVER1 CFLAR LCK SEMA6A AKT1 IL12A VPS37C BSG ITGB1 TYMP UNG IL15RA EPB41L5 SIRPA PCLAF FLNB CD19 ITPR2 SLC22A5 PLK1 SNAI2 PRDX6 IRF1 EIF4E FGFR3 PAG1 RCHY1 EGF SOCS2 TXNRD1 IFIH1 NXF1 CD274 CUX1 SOCS1 H4C9 TNXB ALCAM MOK FSCN1 PECAM1 LCN2 PIK3CD EHMT2 POLD1 NOD2 CCL2 IFI27 SYNM GSTT1 BMP2 EZH2 ARID5B FOXP3 DUSP1 CCRL2 ITGAV TNFSF11 PLAUR ADORA2A NOTCH1 ASPM COXFA4L2 MCL1 TNFRSF9 AIF1 NCOR1 HLA-C PTGER4 GHRL CTSK GC PSEN1 EREG GSTM2 NR3C1 CYP3A5 NCF2 GRK6 KLF2 CA3 IFI44L CYBA RAP2A CXCL8 MARCKS ODC1 HAVCR1 ADAMTS9 POU5F1 B3GNT9 PRKCH CDKN3 CTSD MMP3 IL6 MMP13 HLA-A ICAM3 SDC4 CXCL5 CCR5 MDM2 CRK CYP3A4 BRAF IL3 PLK3 CSF3 P2RX7 BCL3 SLC19A1 CHUK PLD3 BGN DKK1 PTPRJ CXCR4 XCL1 RAC2 GPER1 MPO JAK3 RASGRP1 CTSS IFIT2 LY96 ALOX12 SOD3 DLG2 STIM1 INHBA IL6ST TRAF1 SHH IL7R TPT1 TP53 CIP2A ASIC1 GPC1 KEAP1 NLRP3 ADAM15 NFIA SMAD3 UGCG ATF2 CDKAL1 APRT KIT ETFA IL18BP BCL2L11 TYMS SDF2L1 CYP2E1 ZNF644 IL6R ANKH AKT2 SPA17 IL4R LGALS3 NFIL3 VCAM1 PDE2A SLPI POSTN UTRN HSPA4 ABCA4 KRT8 NOS1 PPARA CD109 INSR IL1RN CTSC AQP9 PFKFB3 CASP12 CFB STAT1 STS CIZ1 BRD4 TIMP2 TPMT PPBP ENG LDLR CD58 PRRT1 BCL6 JUN LRPAP1 ARG1 CEBPB HEXA CLDN7 CDC42EP1 SLC2A1 CYLD ADIPOQ PEBP1 PER3 GRN HDGF VDAC1 CREBBP TGM2 MMP1 ITGAM ALDH1A1 EGR2 HSD17B6 PCBP4 P2RX4 GATA3 CNTRL TNFSF10 AQP1 SMS IL17RA PSMB9 ENTPD1 NGF MAP3K7 CAV2 KPNA2 RFC1 IL10 CST3 CCL5 GLI1 GADD45B DNAJB1 TGFB2 CDCA5 BMP6 IL17RD VIM NAMPT PIK3CA THBD BDNF CYP2R1 COL4A1 ADM CSRP3 GUSB RBP4 SLC2A3 PARP2 S1PR3 SLC22A2 FHL2 APAF1 AKAP12 CD4 ADORA3 SNCA IL20RB MAPK9 CAMP PTPN11 SOX5 PRDX2 GATA4 RXRA FADD JAK2 SRF HSPA1A STC2 CASP1 LIF TNFSF9 H4C3 ABCB1 MBP CCR6 VAV1 FOS NBN IL5 H4C11 ORAI1 HDAC3 THOP1 ELANE TXN MDM4 EBNA1BP2 ZBTB16 ATIC TNNC1 GNS ADGRE5 GLS FAS COTL1 TNFRSF25 SLC40A1 CDKN1B FOXO1 PTK2 SNAI1 IL18 APOA1 HMMR CD47 DDX6 PIGR PSMD12 ADAR GIT2 GRP LMNA RMDN1 TGFA RAMP2 TBC1D9 LHX2 NFE2L2 AR MUC5AC PAPOLA GJA1 TLR3 ANXA5 MCAM TCF3 SELL CCL17 PSTPIP1 CCL4 HK1 RRM2 ETS2 HSD11B2 DNAJB6 TRAF3 MAPK8 ALPK1 RBFOX1 IGFBP3 HES1 CD40 ROPN1L HMGCR TNFSF13 SIRT1 RPSA AGT ISG20 LRIG1 KDR PIM1 MAPK3 EIF4G1 DNM1L EIF4EBP1 SAA2 OCLN PPIA S100A11 GSDME DPP4 VTCN1 CLEC7A FGF1 NRP1 GPRC5A KDM6B HNRNPC MAPK1 PTPRC GYS1 NOS2 AGTR1 RUNX1 HDAC5 EBF3 ALDH2 CYP2C19 PIM2 BIRC5 TNFRSF10A BAK1 ATP1A1 SAA1 PTK2B IL1RAP FN1 SMAD1 ARHGEF2 MTA1 ABCC2 ANXA3 TAGLN ANXA1 BCL2L12 CAT ABCC3 PRMT5 HSD11B1 SMPD1 ALDH1A3 PAK1 ALOX5 IGFBP1 BMX TAP1 FOXO3 NPC2 HSPA1B LRP1 UGT1A10 HMOX1 PPARG HLA-E PKD1 SLC52A2

Column: JCMM-29-e70492-s001.xlsx-Supplemental_Table_5_xlsx-node1
Genes (14): GSK3B PTGS1 IKBKB PPARG NOS2 ALOX12 CDK1 MAPK14 ALOX15 DPP4 AR CDK2 ESR1 PIK3CG

Column: JCMM-29-e70492-s001.xlsx-Supplemental_Table_5_xlsx-node2
Genes (13): GSK3B DPP4 IKBKB PTGS2 CDK2 PIK3CG ESR1 PPARG PTGS1 CDK1 NOS2 MAPK14 ALOX15
